Gene lists read by software from the paper's tables and supplementary files (Rummagene). Names were converted to human gene symbols, whatever the organism studied; row order is not kept.

Genes (7): BMP3 CNTNAP2 EYA4 MDFI SFRP2 TFPI2 UCHL1
Column: v1.xml-Table_1-Marker

Paper: PMC3292683
